Paper: PMC9571148
Source: Rummagene, which extracts columns of genes from supplementary tables. Genes are given as human symbols even where the study used another organism, and not in the table's order.

Column: jcm-11-05808.nxml--Unnamed_0
Caption: 4, Table 5, Table 6, Table 7, Table 8, Table 9, Table 10 and **Table 11**  Targets of miR 93-3pRAB36RAB3BHYPKLDLRAD4RAB4APLAC8CDC14BHIVEP3TRAF1
Genes (21): AGGF1, APBB2, ATXN1, ATXN3, ATXN7, BCL2L11, BTG2, CADM2, FBN1, FMR1, FXR1, INSIG1, IRS2, NF2, RAB23, RAB3C, RAB8B, SCAI, TRAF3, VEZF1, WASL

Column: jcm-11-05808.nxml--Target
Caption: 4, Table 5, Table 6, Table 7, Table 8, Table 9, Table 10 and **Table 11**  Targets of miR 93-3pRAB36RAB3BHYPKLDLRAD4RAB4APLAC8CDC14BHIVEP3TRAF1
Genes (9): CDC14B, HIVEP3, HYPK, LDLRAD4, PLAC8, RAB36, RAB3B, RAB4A, TRAF1
